Paper: PMC4750161
Source: Rummagene, which extracts columns of genes from supplementary tables. Genes are given as human symbols even where the study used another organism, and not in the table's order.

Column: main.nxml--References
Caption: but were unable to confidently identify any of them as trophoblast (King et al., **2**)  Markers Used in the Literature to Characterize “Trophoblast” Cells Induced From Non-placental CellsPositive “Trophoblast” MarkersKRT7GATA3ELF5EOMESCDX2TEAD4ID2SMAD9HAND1Integrin α1GCM1HASH2METESRRβCD9MMP2MMP9VE-cadherinhCGEstradiolProgesteronePGFP4Markers Absent in Normal TrophoblastNANOGPOU5F1 (OCT3/4)SOX2CER1LEFTYT (brachyury)TBXTRA-1-60SSEA3 or 4FGF2SOX17GATA4SALL4Other MarkersFOXD3TERTHLA MoleculesHLA-AHLA-BW6/32HLA-GOther AssaysELF5 methylationMicroarrayInvasion assaySyncytializationMorphology
Genes (30): ELF5, MMP9, EOMES, CDX2, FGF2, MMP2, ID2, GATA3, SALL4, PGF, HLA-B, TERT, FOXD3, CD9, KRT7, TEAD4, MET, SOX2, NANOG, GATA4, HLA-A, CDH5, CER1, GCM1, ASCL2, SMAD9, HLA-G, HAND1, SLC10A4, SOX17
